Paper: PMC11198373
Gene lists read by software from the paper's tables and supplementary files (Rummagene). Names were converted to human gene symbols, whatever the organism studied; row order is not kept.

Column: main.nxml-Table_2-PC5
Genes (8): NPPB, BOC, IGFBP2, EGFR, ADAMTS13, GDF15, MEPE, MMP12

Column: main.nxml-Table_2-PC12
Genes (10): IL18BP, TNFRSF10A, GDF15, TNFRSF11A, SPON2, ADM, TNFRSF10B, PGF, TNFRSF1A, HSPG2

Column: main.nxml-Table_2-PC19
Genes (9): CHIT1, REN, CTSL, MMP3, ADAMTS13, FABP2, SCGB3A2, IL6, AMBP

Column: main.nxml-Table_2-PC10
Genes (9): MEPE, IGFBP2, HSPG2, TNFRSF11B, IL18BP, COL1A1, MMP3, EGFR, PON3

Column: main.nxml-Table_2-Unnamed_9
Genes (9): XCL1, HAVCR1, CTSL, PRSS8, SELPLG, CCL3, CHI3L1, SCGB3A2, REN

Column: main.nxml-Table_2-Unnamed_11
Genes (8): SCGB3A2, MMP3, IL27, COL1A1, FABP2, REN, PRSS8, FGF21

Column: main.nxml-Table_2-Unnamed_13
Genes (8): MMP3, IL4R, ADAMTS13, COL1A1, FABP2, AMBP, SELPLG, XCL1

Column: main.nxml-Table_3-AdaBoost
Genes (10): ALCAM, SPON2, TNFRSF1A, IGFBP7, EPHB4, PGF, MMP2, TNFRSF10B, MERTK, TNFRSF11A

Column: mmc1.docx-3-node
Genes (31): GH1, CPA1, PAPPA, MMP7, REN, IL27, CTRC, FABP6, EPCAM, SELPLG, BMP6, GDF2, NPPB, SFTPD, IGFBP1, IDUA, PTX3, VEGFD, CPB1, FCGR2B, IL6, ADAMTS13, CHIT1, TGM2, SERPINA12, CA5A, LPL, CCL24, LEP, HAO1, SCGB3A2

Column: mmc1.docx-4-ACE2
Genes (44): IL1RN, ADM, PRSS27, DCN, KITLG, IL17D, MERTK, IL36R, CD4, IL4R, TNFRSF11A, FABP2, TNFRSF10A, F3, XCL1, IL18, TNFRSF10B, LGALS9, TNFRSF13B, AMBP, FST, SLAMF7, OSCAR, PDCD1LG2, HAVCR1, THBD, CCL3, CTSL, THBS2, AGER, BOC, AGRP, SPON2, FGF21, FGF23, TEK, PIGR, MARCO, VSIG2, HMOX1, MMP12, PRELP, PRSS8, PGF

Column: mmc1.docx-5-Random_Forest_Gini
Genes (8): IGFBP2, SELE, IL27, CCL24, CPA1, SOD2, CCL2, XCL1

Column: mmc1.docx-5-LASSO
Genes (8): IL27, SORT1, HSPG2, DCN, TNFRSF11A, TNFRSF10B, CD4, EPHB4

Column: mmc1.docx-5-XGBoost
Genes (8): COL1A1, PRELP, CCL2, PTX3, VEGFD, MMP9, FABP2, IL27

Column: mmc1.docx-5-AdaBoost
Genes (10): CPB1, SELP, PRELP, IGFBP7, PLAUR, ALCAM, PGF, MMP2, TNFRSF10B, HBEGF
